Gene lists read by software from the paper's tables and supplementary files (Rummagene). Names were converted to human gene symbols, whatever the organism studied; row order is not kept.

Genes (8): TERT ACD CDKN2A CDK4 MITF POT1 BAP1 MC1R
Column: PCMR-38-0.nxml-TABLE_1-Gene

Genes (6): ACD CDK4 POT1 BAP1 MITF MC1R
Column: PCMR-38-0.nxml-TABLE_1-Protein

Genes (11): MITF TERT RPS27 RAC1 BRAF NF1 NRAS PREX2 KIT PTEN CCND1
Column: PCMR-38-0.nxml-TABLE_3-Gene

Genes (11): CDKN2A KRAS MYC BRCA2 SMAD4 BRCA1 ARID1A TP53 SLIT2 GNAS RNF43
Column: PCMR-38-0.nxml-TABLE_4-Gene

Genes (17): CDH23 RANBP2 ADGRL3 BOD1L1 KMT2D SPTA1 KDM6B ARID1A PRKDC PKD1L2 PDE4DIP ANKRD24 CDKN2A DNAH9 TP53 LRP1B LAMB4
Column: PCMR-38-0.nxml-TABLE_5-Gene

Genes (8): NOTCH3 RIF1 FAAP100 SBDS PDGFRA NOTCH1 PRKAR1A ASXL1
Column: PCMR-38-0.nxml-TABLE_6-Patient

Genes (13): MYC PTPN6 CCND1 GAB2 CDKN2B FGF3 MTAP PTEN FGF4 FGF19 SMAD4 CDKN2A HSD3B1
Column: PCMR-38-0.nxml-TABLE_7-Gene

Genes (252): SAMD9 NECTIN4 PTPRT CHD1 EGFR USP28 PPARG SLITRK6 TBX3 KMT2C PDGFRB NOTCH1 CTNNB1 AMER1 KDR DNMT1 IKZF3 PIK3C2B RPTOR CAMTA1 KDM6B NCOA2 KIT PIK3C2G MAGI2 NRIP1 CRTC1 DIS3L2 MAP2K1 ATM NRG1 CBLB TGFB1 MED12 NCOA3 HABP2 TET2 ADGRL3 ASXL2 RICTOR CIITA BRCA1 CSF3R BRAF SERPINB4 PTK2B PRKDC SLC26A3 SLIT2 BRIP1 ZNRF3 SIN3A MECOM DROSHA IKZF1 SPTA1 DYNC2H1 PAX7 CDH23 BCORL1 ADGRA2 CHD2 BCL11B ANKRD11 NRAS NCOR2 HDAC4 TLR2 TET1 KNSTRN ATR NIN CUX1 KMT2D NTRK1 USP7 UBR5 IL2RB NIPBL FAAP100 EP300 LIFR EBF1 IL7R PKD1L2 MAP3K4 RBBP8 PTPN14 RAC1 IGF2R AR GRM3 PRKN ATRX ARID1B TLR4 PPP6C NOTCH4 NOTCH3 TERT BCLAF1 THADA SPEN TP63 MGA PREX2 PTPRD DDX3X ZFHX3 ARHGAP35 SLC34A2 PTPRS PTPRB CBFA2T3 PRPF8 CADM2 ERCC5 TSHR LAMB4 DEPDC5 KMT2B MAP3K1 KMT2A KDM5A APOB SETD2 ROS1 MST1R FAN1 PAK5 FLT4 SMARCAL1 NCOR1 OR5L1 ANKRD24 NUTM1 PCDHAC2 BRD4 BLM PRDM1 PDGFRA KIF1B RANBP2 ARID2 NTRK3 MTOR CDKN2A CARD11 MET TSHZ3 PKHD1 ABCB11 PBRM1 CSMD3 KAT6A GRIN2A WAS TOPBP1 TEK RIF1 CASR TP53BP1 ALK MAP3K5 ARID1A FAT1 RASA2 PTCH2 WNK2 KEL CIC WRN TYK2 ERBB4 RET ARHGEF12 SYNE1 PRSS1 ATP8B1 FLT3 TNK2 PIK3CG INHBA MDC1 EPHB1 ALB FANCI GLI2 POLE EPHA3 WT1 NSD2 ERG EPHA7 PDE4DIP NF1 TSC2 POLQ EP400 CREBBP CBL SERPINB3 LRP1B ASXL1 NFKBIE USP6 PTEN SMARCA2 MTA1 GLI1 SF3B1 SMARCA4 SLFN11 HGF BRCA2 DNAH9 TRIM37 PTCH1 APC BCOR FANCM RAD54B FGFR2 PGR DOT1L MYH9 GABRA6 PLCG2 SETBP1 NSD1 ADGRB3 INSR FLT1 FANCD2 DICER1 SLX4 POLD1 SYK AXL PRDM14 PRF1 TP53 POLR2A SNCAIP FGFR4 BOD1L1 CHD4 PAXIP1 ITK NOTCH2 RUNX1T1 GRID1
Column: PCMR-38-0-s002.docx-0-Supplementary_Table_1

Genes (27): PKD1L2 RNF213 SMAD4 BOD1L1 ARID1A UMODL1 CDKN2A KMT2D KRAS TGFB1 RNF43 TP53 DNAH9 DOCK8 ANKRD24 LAMB4 RANBP2 COL7A1 SPTA1 CACNA1E ARFGAP3 LRP1B CDH23 PRKDC PDE4DIP ADGRL3 KDM6B
Column: PCMR-38-0-s001.docx-0-Supplementary_Table_2

Paper: PMC11681848
